Gene lists read by software from the paper's tables and supplementary files (Rummagene). Names were converted to human gene symbols, whatever the organism studied; row order is not kept.

Genes (201): AADACL2, ABCA12, ABHD17B, ABHD5, ACER1, ACP3, ACP7, ALOX12B, ALOXE3, AQP5, ARG1, ARHGAP29, ASPRV1, ATP6V1C2, AVPI1, AZGP1, BLMH, BNIP3L, BPIFC, C5orf46, CASP14, CDA, CDC34, CDSN, CENPT, CHIC2, CITED2, CLDN4, CNFN, CNST, CPA4, CPE, CRCT1, CREG1, CSNK2A2, CST6, CTNNBIP1, CTSA, CTSH, CYSRT1, DCUN1D3, DIO2, DMKN, DUSP14, ECM1, EGLN3, EGR3, EIF4H, ELMOD1, ELOVL7, EPN3, EPS8L1, EREG, ERRFI1, ESYT3, FAM110A, FAM43A, FBXO45, FCHSD1, FLG, FLG2, GABARAPL2, GAS7, GBA1, GBA2, GDA, GDPD3, GFOD2, GGCT, GLRX, GSDMA, H2AJ, HAL, HBA2, HIP1R, HK2, HMOX1, HOPX, HPGD, HRNR, HSPB8, IDE, IFRD1, IL36G, IL36RN, ITPRID2, JMY, KCTD11, KIFC3, KLK10, KLK5, KLK6, KLK7, KLK8, KLK9, KPLCE, KPRP, KRT23, KRT78, KRT80, LCE1A, LCE1B, LCE1C, LCE2A, LCE2B, LCE2C, LCE2D, LCE3D, LCE3E, LCE6A, LGALSL, LY6G6C, LYPD5, MAB21L4, MAP1LC3A, MAP2K3, MPZL3, MXD1, MYO6, NCCRP1, NEU2, NLRP10, OTUB2, PCDH1, PELI1, PFKFB2, PFKFB3, PIM1, PLA2G4D, PLBD1, PLCD3, PLCXD1, POF1B, PPARD, PPIF, PPL, PRDM1, PRR9, PRSS8, PSAPL1, PSORS1C2, PTGER3, PYDC1, QSOX1, RAB11FIP1, RAB27B, RAB5A, RHCG, RNASE7, RNF227, RNF39, RORA, SBSN, SDCBP2, SERPINA12, SERPINB12, SERPINB13, SERPINB2, SERPINB3, SERPINB7, SERPINB8, SLC15A1, SLC31A2, SLC37A2, SLC5A1, SLURP1, SLURP2, SMAP2, SMOX, SMPD3, SPINK5, SPINK7, SPIRE1, SPNS2, SPRR2A, SPRR2B, SPRR2D, SPRR2E, SPRR2G, SPRR5, SULT2B1, TAOK1, TGM3, TMEM40, TMEM45B, TMEM86A, TMPRSS13, TOB1, TPRG1, TRPV3, TSC22D2, UBL3, UGCG, VSIG10L, WDR26, WFDC12, WFDC5, WIPI2, XKRX, YOD1, ZRANB1
Column: 41467_2025_65687_MOESM11_ESM.xlsx-FigureS13D-Unnamed_19

Paper: PMC12660313 (part 4 of 4)
